Paper: PMC11875178
Source: Rummagene, which extracts columns of genes from supplementary tables. Genes are given as human symbols even where the study used another organism, and not in the table's order.

Column: main.nxml-Table_1-Gene
Genes (7): RAD17, VEGFA, PDGFRB, RET, INS, BCL2, KRAS
